Source: Rummagene, which extracts columns of genes from supplementary tables. Genes are given as human symbols even where the study used another organism, and not in the table's order.

Genes (89): ACTB, AGT, AKT1, ATF1, B2M, BCL10, BCL2A1, BCL2L1, BCL3, BIRC2, BIRC3, CARD11, CASP1, CASP8, CCL2, CCL5, CD27, CD40, CFLAR, CHUK, CSF1, CSF2, CSF3, CXCL8, EGFR, EGR1, ELK1, F2R, FADD, FASLG, FOS, GAPDH, HMOX1, HPRT1, ICAM1, IFNA1, IFNG, IKBKB, IKBKE, IKBKG, IL10, IL1A, IL1B, IL6, IRAK1, IRAK2, IRF1, JUN, LTA, LTBR, MALT1, MAP3K1, MYD88, NFKB1, NFKB2, NFKBIA, NFKBIB, NFKBIE, NOD1, PSIP1, RAF1, REL, RELA, RELB, RHOA, RIPK1, RPLP0, STAT1, TBK1, TICAM1, TICAM2, TIMP1, TLR1, TLR2, TLR3, TLR4, TLR6, TLR9, TNF, TNFAIP3, TNFRSF10A, TNFRSF10B, TNFRSF1A, TNFSF10, TNFSF14, TRADD, TRAF2, TRAF3, TRAF6
Column: 42003_2025_7754_MOESM2_ESM.xlsx-Figure_3C-Figure_3C; 42003_2025_7754_MOESM2_ESM.xlsx-Figure_3C-Unnamed_5; 42003_2025_7754_MOESM2_ESM.xlsx-Figure_3C-Unnamed_10; 42003_2025_7754_MOESM2_ESM.xlsx-Figure_3C-Unnamed_12

Genes (89): ACTB, AGT, AKT1, ATF1, B2M, BCL10, BCL2A1, BCL2L1, BCL3, BIRC2, BIRC3, CARD11, CASP1, CASP8, CCL2, CCL5, CD27, CD40, CFLAR, CHUK, CSF1, CSF2, CSF3, CXCL8, EGFR, EGR1, ELK1, F2R, FADD, FASLG, FOS, GAPDH, HMOX1, HPRT1, ICAM1, IFNA1, IFNG, IKBKB, IKBKE, IKBKG, IL10, IL1A, IL1B, IL1R1, IRAK1, IRAK2, IRF1, JUN, LTA, LTBR, MALT1, MAP3K1, MYD88, NFKB1, NFKB2, NFKBIA, NFKBIB, NFKBIE, NOD1, PSIP1, RAF1, REL, RELA, RELB, RHOA, RIPK1, RPLP0, STAT1, TBK1, TICAM1, TICAM2, TIMP1, TLR1, TLR2, TLR3, TLR4, TLR6, TLR9, TNF, TNFAIP3, TNFRSF10A, TNFRSF10B, TNFRSF1A, TNFSF10, TNFSF14, TRADD, TRAF2, TRAF3, TRAF6
Column: 42003_2025_7754_MOESM2_ESM.xlsx-Figure_3C-Unnamed_17

Genes (84): AGT, AKT1, ATF1, BCL10, BCL2A1, BCL2L1, BCL3, BIRC2, BIRC3, CARD11, CASP1, CASP8, CCL2, CCL5, CD27, CD40, CFLAR, CHUK, CSF1, CSF2, CSF3, CXCL8, EGFR, EGR1, ELK1, F2R, FADD, FASLG, FOS, HMOX1, ICAM1, IFNA1, IFNG, IKBKB, IKBKE, IKBKG, IL10, IL1A, IL1B, IL6, IRAK1, IRAK2, IRF1, JUN, LTA, LTBR, MALT1, MAP3K1, MYD88, NFKB1, NFKB2, NFKBIA, NFKBIB, NFKBIE, NOD1, PSIP1, RAF1, REL, RELA, RELB, RHOA, RIPK1, STAT1, TBK1, TICAM1, TICAM2, TIMP1, TLR1, TLR2, TLR3, TLR4, TLR6, TLR9, TNF, TNFAIP3, TNFRSF10A, TNFRSF10B, TNFRSF1A, TNFSF10, TNFSF14, TRADD, TRAF2, TRAF3, TRAF6
Column: 42003_2025_7754_MOESM2_ESM.xlsx-Figure_3C-Unnamed_35

Paper: PMC11868402
